Paper: PMC6089396
Gene lists read by software from the paper's tables and supplementary files (Rummagene). Names were converted to human gene symbols, whatever the organism studied; row order is not kept.

Column: oncotarget-09-30869-s003.docx-0-Gene
Caption: lesions from HCC patients, each cell line showed an individual and unique mutational profile (**Supplementary Table 4**)
Genes (29): KDR MYH9 HSP90AB1 PTEN NOTCH1 TP53 BRDT MYH10 AURKA PIK3R2 MYLK FLT3 AXIN1 MYH1 PGR MMP1 NTRK1 INSR GLI1 FLT1 SYK CASP4 RET PIK3R4 SLCO4A1 HNF1A PIK3C2G MAP4K3 PRKDC

Column: oncotarget-09-30869-s002.docx-0-Gene
Caption: mutated genes detected in the validation cohort samples are described in Figure 1A and **Supplementary Table 2**
Genes (92): BRAF MTOR TSC1 AXIN1 PRKCQ ITPR1 FLT1 ITPR2 PPP2R1B BRDT DRD3 MAP2K1 ATP6V1A FLT3 MAPKAP1 PPARG EGFR PGR CSNK1G3 HRAS PTEN MAPK8 VCAM1 MMP1 IDE CASP4 TGFB1 PIK3R4 NTRK1 ATM ALDH2 TYRO3 AURKA CSF1R KDR EGF DDR1 EIF4E PIK3C2G EIF4EBP1 MPO PAM RAF1 PIK3CA CTNNB1 CAMKK2 CCKAR TSC2 MMACHC EDN3 INSR SLC16A1 JAK3 ATR MAP4K3 HIF1A PLA2G6 RICTOR ABCA5 HNF1A PSENEN NOTCH1 MYLK PIK3R2 FGFR1 PRKAA2 PTPRS MET MYH1 PRKDC PIK3CB SYK RAC1 MYH9 RET PRR5 PIK3CG APC MLST8 FGFR2 CPT1A MYH10 SCN3A JAK1 TRPV5 ELK3 GLI1 SLC10A1 HSP90AB1 PRKAR1B SLCO4A1 TP53
